Paper: PMC6330540
Gene lists read by software from the paper's tables and supplementary files (Rummagene). Names were converted to human gene symbols, whatever the organism studied; row order is not kept.

Column: PBI-17-206-s009.xlsx-Sheet1-Unnamed_4; PBI-17-206-s011.xlsx-Sheet1-Unnamed_4
Caption: grouped into 9 clusters (K1‐9), which represent 99.97% of all DETs (Figure 5a, Data **S8**)  Data S8 K‐means clusters  Click here for additional data file
Genes (6): KRT9, KRT7, KRT3, KRT5, KRT1, KRT4
